Source: Rummagene, which extracts columns of genes from supplementary tables. Genes are given as human symbols even where the study used another organism, and not in the table's order.

Genes (173): AARS1, ACE, ACTC1, ADK, AGRN, AKR1B10, ALDH1A1, ALDH1L1, ANXA1, ANXA2, AP1B1, APMAP, APOB, APOC3, ARHGAP42, ATIC, ATP6AP2, BHMT, BLVRB, BMP1, C3, C4A, C8B, CAB39, CAND1, CAP1, CAPZB, CAT, CBS, CCDC138, CCT2, CCT4, CDC42, CFL2, CHAD, CILP, CLIC4, COL10A1, COL11A1, COL18A1, COL4A2, COL5A1, COL5A2, COL6A1, COL6A3, COL7A1, COPS3, CTSD, CTSV, DKK3, DMBT1, ECM1, EEF2, EFEMP1, EIF2S3, EIF4A2, EML2, ENO1, EXT1, F11, F9, FASN, FAT4, FERMT2, FERMT3, FGA, FGG, FLNA, FMOD, FTH1, GALT, GMPPB, GPD1, GSTP1, H4C1, HABP2, HBE1, HMCN2, HSP90AB1, HSP90B1, HSPA13, HSPA6, HSPG2, IGF2, IGFALS, IGFBP2, ITGA2, ITGB1, KPNB1, LAMA5, LAMC1, LCAT, LDHB, LGALS3BP, LRP1, LTBP3, LTBP4, MASP1, MASP2, MFGE8, MMP2, MOB1A, MRC2, MSN, MTHFD1, MTPN, MUC5AC, MUC5B, MVP, NAGA, NCAM1, NDRG2, NECAP2, NOTCH2, NTN4, OLFML3, PCDHGC3, PCK2, PCOLCE2, PEPD, PFKP, PGAM1, PGD, PGK1, PGLS, PICALM, PLOD1, PLS3, POSTN, PPIE, PPP2R1A, PPP2R5A, PRDX1, PRDX2, PRDX4, PRSS23, PSMD6, PSME2, PTK7, PYGB, RAB10, RAB11B, RAB1B, RAB2A, RAC1, RACK1, RHOC, RNASE4, RPLP2, RPS6KA3, S100A6, SERPINE2, SFTPB, SHMT1, SLC3A2, SULT1C2, TG, TGFBI, THBS3, THBS4, TKFC, TLN1, TUBA1B, TUBA1C, UAP1, UBE2NL, USP14, VCAN, VCL, VCP, VWA1, XPO1, XPO5
Column: mmc2.xlsx-Sheet1-Gene_names

Paper: PMC12167491
